Paper: PMC10241870 (part 1 of 2)
Gene lists read by software from the paper's tables and supplementary files (Rummagene). Names were converted to human gene symbols, whatever the organism studied; row order is not kept.

Column: 41598_2023_36132_MOESM1_ESM.xlsx-2A_f_sex-scores_genes-ensg
Caption: and 836 male-dominant sdSNPs at a threshold of p < 5 × 10–8 (Table **S4**)  Supplementary Information 1
Genes (1132): AAR2, ABCA1, ABCE1, ABHD17C, ABT1, ACAA2, ACADS, ACAN, ACD, ACE, ACO2, ACSL6, ACSS2, ACTR1A, ACY3, ADAMTS10, ADAMTS13, ADAMTS17, ADAMTS3, ADAMTSL3, ADAMTSL4, ADAP2, ADCY3, ADCY4, ADCY9, ADGRG6, ADO, AGRP, AHCY, AIP, AK5, ALDH1A2, ALDH3B1, ALDH3B2, ALDOA, ALPK3, AMT, AMZ1, ANAPC10, ANGPTL4, ANKDD1B, ANKFY1, ANKRD11, ANKRD13D, ANKRD29, ANKRD31, ANKS1A, ANP32E, ANTKMT, AOC1, AP5B1, APC, APEH, APOA1, APOA4, APOA5, APOB, APOBR, APOC1, APOC2, APOC3, APOC4, APOE, ARFGEF2, ARFRP1, ARHGAP9, ARHGEF3, ARHGEF40, ARID1A, ARIH2, ARL3, ARMC12, ARMC2, ARNT, ASIC1, ASIP, ASPHD1, ASXL2, ATAD2B, ATAD5, ATF1, ATP13A2, ATP1B2, ATP2A1, ATP6V0A2, ATP6V0D1, ATXN2L, ATXN3, AVIL, B4GALNT3, B4GAT1, BACE1, BAD, BANF1, BANK1, BAZ1B, BBS1, BBS7, BCKDHB, BCKDK, BCL6, BCL7B, BCL7C, BCS1L, BDNF, BLMH, BLTP3A, BMP6, BMP8A, BNIPL, BPIFA3, BPIFB1, BPIFB3, BPIFB4, BPTF, BRICD5, BRMS1, BRMS1L, BRPF3, BSN, BTN1A1, BTN2A1, BTN2A2, BTN3A1, BTN3A2, BTN3A3, BUD13, BYSL, C11orf68, C11orf86, C14orf39, C16orf86, C17orf58, C20orf144, C20orf173, C3orf18, C3orf62, CABLES1, CABP1, CACFD1, CACNA2D2, CAMKV, CARD9, CARMIL2, CARNS1, CASC3, CASKIN1, CATSPER1, CATSPER2, CATSPER3, CBFA2T2, CCDC12, CCDC134, CCDC47, CCDC66, CCDC71, CCDC78, CCDC91, CCDC92, CCNA2, CCND2, CCND3, CCNE1, CCPG1, CCS, CD19, CD248, CD300LG, CD79B, CDC14B, CDC16, CDC42SE1, CDC42SE2, CDC6, CDHR4, CDK4, CDK5RAP1, CDK6, CELSR3, CEMIP, CENPO, CENPT, CENPW, CEP120, CEP164, CEP250, CEP95, CERS2, CERS5, CERT1, CETP, CFAP97D1, CFL1, CHADL, CHCHD7, CHKA, CHLSN, CHMP4B, CHSY1, CIAO3, CISH, CLDN7, CLN3, CLPS, CLPSL1, CLPTM1, CMIP, CNBD2, CNOT9, COBLL1, COL10A1, COLGALT2, COQ5, COX14, COX19, COX6A1, CPD, CPNE1, CPNE7, CREB1, CRIM1, CRISPLD2, CRLF3, CROCC, CSE1L, CSF2, CSF3, CSGALNACT1, CSH1, CSH2, CSHL1, CST6, CTBP1, CTCF, CTDNEP1, CTDSP1, CTDSP2, CTF1, CTNNB1, CTPS1, CTRL, CTSA, CTSK, CTSS, CWH43, CXXC5, CYB5D2, CYBRD1, CYP27A1, CYP27B1, CYP2W1, CYTH1, DAG1, DCAF1, DCAF16, DCAF7, DCTN2, DCUN1D4, DDIT3, DDX27, DDX28, DDX42, DDX55, DEF6, DGKQ, DIP2B, DIS3L2, DLG4, DNA2, DNAAF4, DNAH10, DNAJB4, DNAJC1, DNAJC27, DNAJC4, DNASE1L2, DNLZ, DNM3, DNMT3A, DOC2A, DOCK3, DPEP2, DPEP3, DRAM1, DRAP1, DSE, DTNB, DUS2, DUSP3, DVL2, DYM, DYNLL1, DYNLRB1, E2F1, E4F1, EBPL, ECI1, EDC4, EDEM2, EEF1AKMT3, EFCAB13, EFEMP1, EFR3B, EGR2, EHBP1L1, EIF2B1, EIF2S2, EIF3C, EIF3CL, EIF6, ELP5, ELP6, ENKD1, ENSA, ENTR1, EP300, EPB41L1, EPB41L2, EPM2AIP1, ERGIC3, ERICH2, ERVW-1, ESR1, ESR2, ESRP2, ETV6, EVI2A, EVI2B, EXOSC9, FADS1, FADS2, FADS3, FAM133B, FAM184B, FAM186A, FAM89B, FANCE, FARP2, FBLN5, FBXL16, FBXL19, FBXW11, FEN1, FERMT3, FEZ2, FGF18, FGFR4, FGFRL1, FHL3, FIMP1, FKBP2, FKBP5, FLRT1, FNDC3B, FNIP1, FOXO3, FOXO6, FRK, FRMD5, FRS3, FRYL, FTO, FTSJ3, FUBP1, FXR2, FZD9, G6PC3, GABARAP, GABBR1, GABPB2, GAD1, GADD45B, GAK, GALNT2, GAPVD1, GATAD1, GATC, GCNT4, GDF5, GDPD3, GFOD2, GGT7, GH1, GH2, GHRH, GHSR, GIPC2, GLI1, GLI2, GMDS, GNA12, GNAT1, GOLGA4, GOLGA6L4, GOLPH3L, GOSR1, GPAM, GPATCH3, GPD1, GPER1, GPN2, GPR137, GPR139, GPR146, GPSM1, GPX5, GPX6, GRB10, GRINA, GRK2, GRM4, GSDMA, GSDMC, GSS, GSTP1, GTF2H3, GTF2IRD1, H1-1, H1-2, H1-3, H1-4, H1-5, H1-6, H2AC11, H2AC13, H2AC6, H2AC7, H2BC11, H2BC12, H2BC13, H2BC15, H2BC4, H2BC5, H3C12, H3C4, H4C11, H4C3, H4C8, HABP4, HAGHL, HAPLN3, HDAC1, HDAC5, HEMK1, HERC1, HERPUD1, HEY2, HEYL, HFE, HHIP, HINT1, HIRIP3, HIVEP3, HMGA1, HMGA2, HMGCR, HMGN4, HNF1A, HNF4A, HNRNPH3, HORMAD1, HSD3B7, HSPA5, HSPB6, HYAL1, HYAL3, ID4, IGF1R, IGF2, IGF2BP2, IGF2BP3, IGFBP4, IGFLR1, IL27, IL3, ILF3, ILRUN, IMPDH2, INKA1, INO80E, INPP5B, INPP5E, INS, INS-IGF2, INSM2, INSR, INTS10, IP6K2, IQCF2, IRAK1BP1, IRF1, ISLR, ITCH, ITGB3, JAZF1, JMJD1C, JMJD4, JMJD7, JMJD7-PLA2G4B, KAT5, KAT8, KCNB2, KCNH2, KCNH6, KCNK7, KCNQ1, KCTD13, KCTD19, KDF1, KDM2A, KHDRBS1, KIF18A, KIF1A, KIF5A, KIF9, KLC2, KLHL18, KLHL29, KMT2B, KMT5B, KPNA2, KPNA3, KPNB1, L3MBTL2, L3MBTL3, LAMB2, LARGE2, LARP4, LAT, LCAT, LCK, LCORL, LDLR, LGR4, LHFPL5, LILRA5, LILRB2, LIMA1, LIMD2, LIME1, LIN28B, LIN37, LIN7C, LIPC, LIPG, LMAN2, LOXL1, LPA, LPL, LRRC36, LRRC66, LRRFIP2, LTB4R, LTBP1, LTBP2, LTBP3, LYRM7, LZTS2, MACF1, MACROD1, MAEA, MAP1A, MAP1LC3A, MAP3K11, MAP3K3, MAPK14, MAPK3, MAPKAPK3, MAPKBP1, MARCHF2, MARCHF9, MARS1, MBD6, MC4R, MCL1, MED20, MED24, MEI1, METRN, METTL1, METTL15, METTL21A, MFAP2, MFGE8, MFHAS1, MFSD2B, MGA, MIGA1, MLH1, MLLT10, MLLT11, MLST8, MLXIPL, MMP24, MMP9, MNAT1, MON1A, MPP2, MPP3, MROH8, MRPL11, MRPL43, MSI1, MSL1, MSRA, MSRB3, MST1R, MT1A, MT1B, MT1E, MT1F, MT1M, MT2A, MT3, MTARC1, MTHFD1, MTMR11, MUS81, MXD3, MYH7B, MYO1F, MYO5B, MYO9B, MYRF, NAA80, NBEAL2, NCAPG, NCKIPSD, NCOA1, NCOA6, NCOA7, NCOR2, NDRG2, NDUFS8, NDUFV1, NECAB3, NECTIN2, NEXN, NF1, NFATC2IP, NFATC3, NFATC4, NFIC, NFS1, NICN1, NIPSNAP3B, NKAPL, NLRC5, NMB, NMUR1, NOA1, NOS3, NOSTRIN, NOTCH1, NPAS1, NPAS4, NPC1, NPEPPS, NPIPB6, NPIPB7, NPIPB8, NPIPB9, NPPC, NPR3, NR0B2, NR1D1, NR3C1, NRBF2, NRN1L, NSD1, NT5DC1, NTHL1, NUCKS1, NUCLEOLIN, NUDC, NUDT22, NUDT3, NUDT8, NUP93, NUPR1, NUTF2, NYNRIN, OCIAD1, OCIAD2, OMG, OR10C1, OR11A1, OR2B2, OR2B3, OR2B6, OR2J1, OR2J2, OR2J3, OR2W1, OR5V1, ORAI3, OS9, OTUD4, OVOL1, P4HA2, PABPC4, PACS1, PACSIN1, PAFAH1B2, PAPPA, PARD6A, PARP10, PATJ, PBLD, PC, PCBD2, PCIF1, PCNX3, PCSK5, PCSK7, PDLIM4, PDZD7, PELI3, PEMT, PEX1, PEX16, PGBD1, PGP, PHF20, PHF21A, PHF23, PHIP, PIERCE2, PIGB, PIGU, PIGV, PIK3R1, PITX1, PKD1, PLA2G15, PLA2G1B, PLA2G4B, PLAG1, PLCB3, PLCD4, PLEC, PLEKHG4, PLG, PLTP, PMPCA, PNPLA1, POC5, POLG2, POLK, POLR2A, POLR2B, POM121L2, POMC, PPARD, PPIP5K1, PPP1CA, PPP1R14B, PPP1R3B, PPP4C, PRDX5, PRELID1, PRKAR2A, PRKG2, PROCR, PROSER3, PRPF3, PRSS16, PRSS36, PRSS53, PRSS8, PRUNE1, PSENEN, PSKH1, PSMB10, PSMC5, PSMD3, PTCH1, PTHLH, PTPN23, PTPRG, PTRHD1, PXMP4, QARS1, QRICH1, QTRT1, R3HDML, RAB11B, RAB11FIP4, RAB1B, RAB24, RAB26, RAB29, RAB3IL1, RABEP2, RAD51B, RAD54L2, RAD9A, RAI1, RALGAPA1, RALY, RANBP10, RANGAP1, RAPGEF6, RAPGEFL1, RARA, RASA2, RBBP8, RBM12, RBM14, RBM14-RBM4, RBM39, RBM4, RBM48, RBM4B, RBM5, RBM6, RBMS3, RCE1, REEP3, REEP5, RELA, RELB, REST, REXO4, RHOD, RIN1, RIOK3, RIPK3, RIPOR1, RMC1, RNASEH2C, RNF10, RNF135, RNF212, RNF214, RNF25, RNPS1, ROMO1, RPL13, RPN2, RPRD2, RPS10, RPS10-NUDT3, RPS20, RSPO3, RTEL1, RTN4, RUFY2, SACK1C, SAE1, SAMD3, SART1, SAT2, SBK1, SCAND1, SCAND3, SCAP, SCARB1, SCGN, SCMH1, SCN4A, SCUBE3, SCYL1, SDHB, SDR16C5, SEC11A, SEC16A, SEC16B, SEMA3F, SEMA4G, SENP3, SERPINH1, SETD1A, SETD2, SETDB1, SEZ6L2, SF3A3, SF3B4, SFN, SFXN2, SGCB, SGF29, SH2B1, SH3GL3, SHBG, SIDT2, SIK3, SIPA1, SIRT4, SIX1, SIX6, SKIDA1, SLC10A4, SLC11A1, SLC12A3, SLC12A4, SLC12A5, SLC17A1, SLC17A2, SLC17A4, SLC22A4, SLC22A5, SLC25A16, SLC25A20, SLC25A37, SLC26A8, SLC29A2, SLC2A4, SLC2A4RG, SLC2A6, SLC35D2, SLC35D4, SLC38A6, SLC38A9, SLC39A8, SLC44A2, SLC5A11, SLC68A1, SLC7A6, SLC9A5, SLF2, SLFNL1, SLIT3, SMAD3, SMARCD1, SMARCD2, SMIM29, SMIM43, SMOX, SMURF2, SNAP47, SNAPC4, SNRPC, SNTA1, SNU13, SNX10, SNX13, SNX32, SOCS2, SOST, SP5, SPAG4, SPATA18, SPATC1, SPC25, SPDEF, SPG7, SPNS1, SPON2, SPTBN2, SPTBN5, SRP19, SRPK1, SRSF9, SSH3, STAU1, STING1, STIP1, STK25, STK36, STKLD1, STRA6, STRADA, STRC, STX1B, STX4, SUFU, SULT1A1, SULT1A2, SURF2, SURF4, SV2A, SYNE2, SYT12, TACO1, TAF11, TAGLN, TAOK2, TASOR, TBC1D10C, TBC1D21, TBKBP1, TBL2, TBX10, TBX2, TBX6, TCIRG1, TCP11, TCTA, TCTN2, TEAD1, TEAD3, TECTB, TEF, TEFM, TENT5B, TET1, TET2, TEX264, TGFB2, TH, THAP11, THRA, TLCD3B, TMED2, TMEM134, TMEM151A, TMEM160, TMEM175, TMEM176A, TMEM176B, TMEM219, TMEM253, TMEM258, TMIGD1, TMPRSS12, TMT1A, TNFRSF6B, TNFSF10, TNFSF12, TNFSF12-TNFSF13, TNFSF13, TNKS, TNRC6A, TOMM40, TOMM6, TOP2A, TOP6BL, TP53, TP53BP1, TP53INP2, TPPP3, TRA2A, TRAF7, TRAIP, TRANK1, TRAPPC3L, TRHR, TRIAP1, TRIM13, TRIM27, TRIM38, TRIM8, TRIP11, TRNP1, TRPC3, TRPC4AP, TRPS1, TRPT1, TSC2, TSEN15, TSFM, TSNAXIP1, TSPAN31, TSPYL4, TTC39B, TTLL4, TUBGCP4, TUFM, TULP1, TWNK, TYRO3, U2AF1L4, UBA7, UBE2D2, UBE2G1, UBXN2A, ULK4, UNC119B, UNC93B1, UPF3A, UQCC1, USP19, USP3, USP36, USP37, USP4, USP49, UVSSA, VEGFA, VEGFB, VIL1, VKORC1, WDCP, WDR73, WIPF2, XRCC6, YPEL3, ZAR1, ZBTB32, ZBTB38, ZBTB46, ZC3H4, ZDHHC1, ZDHHC18, ZDHHC24, ZFAT, ZFYVE26, ZGPAT, ZKSCAN3, ZKSCAN4, ZKSCAN8, ZMIZ1, ZNF142, ZNF165, ZNF184, ZNF219, ZNF311, ZNF322, ZNF335, ZNF341, ZNF346, ZNF367, ZNF391, ZNF414, ZNF592, ZNF608, ZNF646, ZNF664, ZNF668, ZNF678, ZNF76, ZNFX1, ZNRD2, ZPR1, ZSCAN12, ZSCAN16, ZSCAN2, ZSCAN23, ZSCAN31, ZSCAN9, ZZEF1

Column: 41598_2023_36132_MOESM1_ESM.xlsx-2A_f_sex-scores_genes-symbol; 41598_2023_36132_MOESM1_ESM.xlsx-2A_f_sex-scores_genes-HUGO
Caption: and 836 male-dominant sdSNPs at a threshold of p < 5 × 10–8 (Table **S4**)  Supplementary Information 1
Genes (1164): AAR2, ABCA1, ABCE1, ABHD17C, ABT1, ACAA2, ACADS, ACAN, ACD, ACE, ACO2, ACSL6, ACSS2, ACTL10, ACTR1A, ACY3, ADAMTS10, ADAMTS13, ADAMTS17, ADAMTS3, ADAMTSL3, ADAMTSL4, ADAP2, ADCY3, ADCY4, ADCY9, ADGRG6, ADO, AGRP, AHCY, AIP, AK5, ALDH1A2, ALDH3B1, ALDH3B2, ALDOA, ALPK3, AMT, AMZ1, ANAPC10, ANGPTL4, ANKDD1B, ANKFY1, ANKRD11, ANKRD13D, ANKRD29, ANKRD31, ANKS1A, ANP32E, ANTKMT, AOC1, AP5B1, APC, APEH, APOA1, APOA4, APOA5, APOB, APOBR, APOC1, APOC2, APOC3, APOC4, APOE, ARFGEF2, ARFRP1, ARHGAP9, ARHGEF3, ARHGEF40, ARID1A, ARIH2, ARL3, ARMC12, ARMC2, ARNT, ASIC1, ASIP, ASPHD1, ASXL2, ATAD2B, ATAD5, ATF1, ATP13A2, ATP1B2, ATP2A1, ATP6V0A2, ATP6V0D1, ATXN2L, ATXN3, AVIL, B4GALNT3, BACE1, BAD, BANF1, BANK1, BAZ1B, BBS1, BBS7, BCKDHB, BCKDK, BCL6, BCL7B, BCL7C, BCS1L, BDNF, BLMH, BLTP3A, BMP6, BMP8A, BNIPL, BPIFA3, BPIFB1, BPIFB3, BPIFB4, BPTF, BRICD5, BRMS1, BRMS1L, BRPF3, BSN, BTN1A1, BTN2A1, BTN2A2, BTN3A1, BTN3A2, BTN3A3, BUD13, BYSL, C11orf68, C11orf86, C14orf39, C16orf86, C17orf58, C20orf144, C20orf173, C3orf18, C3orf62, CABLES1, CABP1, CACFD1, CACNA2D2, CAMKV, CARD9, CARMIL2, CARNS1, CASC3, CASKIN1, CATSPER1, CATSPER2, CATSPER3, CBFA2T2, CCDC12, CCDC134, CCDC47, CCDC66, CCDC71, CCDC78, CCDC91, CCDC92, CCNA2, CCND2, CCND3, CCNE1, CCPG1, CCS, CD19, CD248, CD300LG, CD79B, CDC14B, CDC16, CDC42SE1, CDC42SE2, CDC6, CDHR4, CDK4, CDK5RAP1, CDK6, CELSR3, CEMIP, CENPO, CENPT, CENPW, CEP120, CEP164, CEP250, CEP95, CERS2, CERS5, CERT1, CETP, CFAP97D1, CFL1, CHADL, CHCHD7, CHKA, CHLSN, CHMP4B, CHSY1, CIAO3, CISH, CLDN7, CLN3, CLPS, CLPSL1, CLPTM1, CMIP, CNBD2, CNOT9, COBLL1, COL10A1, COLGALT2, COQ5, COX14, COX19, COX6A1, CPD, CPNE1, CPNE7, CREB1, CRIM1, CRISPLD2, CRLF3, CROCC, CSE1L, CSF2, CSF3, CSGALNACT1, CSH1, CSH2, CSHL1, CST6, CTBP1, CTCF, CTDNEP1, CTDSP1, CTDSP2, CTF1, CTNNB1, CTPS1, CTRL, CTSA, CTSK, CTSS, CWH43, CXXC5, CYB5D2, CYBRD1, CYP27A1, CYP27B1, CYP2W1, CYTH1, DAG1, DCAF1, DCAF16, DCAF7, DCTN2, DCUN1D4, DDIT3, DDX27, DDX28, DDX42, DDX55, DEF6, DGKQ, DIP2B, DIS3L2, DLG4, DNA2, DNAAF4, DNAH10, DNAJB4, DNAJC1, DNAJC27, DNAJC4, DNASE1L2, DNLZ, DNM3, DNMT3A, DOC2A, DOCK3, DPEP2, DPEP3, DRAM1, DRAP1, DSE, DTNB, DUS2, DUSP3, DVL2, DYM, DYNLL1, DYNLRB1, E2F1, E4F1, EBPL, ECI1, EDC4, EDEM2, EEF1AKMT3, EFCAB13, EFEMP1, EFR3B, EGR2, EHBP1L1, EIF2B1, EIF2S2, EIF3C, EIF3CL, EIF6, ELP5, ELP6, ENKD1, ENSA, ENTR1, EP300, EPB41L1, EPB41L2, EPM2AIP1, ERGIC3, ERICH2, ERVW-1, ESR1, ESR2, ESRP2, ETV6, EVI2A, EVI2B, EXOSC9, FADS1, FADS2, FADS3, FAM133B, FAM184B, FAM186A, FAM89B, FANCE, FARP2, FBLN5, FBXL16, FBXL19, FBXW11, FEN1, FERMT3, FEZ2, FGF18, FGFR4, FGFRL1, FHL3, FIMP1, FKBP2, FKBP5, FLRT1, FNDC3B, FNIP1, FOXO3, FOXO6, FRK, FRMD5, FRS3, FRYL, FTO, FTSJ3, FUBP1, FXR2, FZD9, G6PC3, GABARAP, GABBR1, GABPB2, GAD1, GADD45B, GAK, GALNT2, GAPVD1, GATAD1, GATC, GCNT4, GDF5, GDPD3, GFOD2, GGT7, GH1, GH2, GHRH, GHSR, GIPC2, GLI1, GLI2, GMDS, GNA12, GNAT1, GOLGA4, GOLGA6L4, GOLPH3L, GOSR1, GPAM, GPATCH3, GPD1, GPER1, GPIHBP1, GPN2, GPR137, GPR139, GPR146, GPSM1, GPX5, GPX6, GRB10, GRINA, GRK2, GRM4, GSDMA, GSDMC, GSS, GSTP1, GTF2H3, GTF2IRD1, H1-1, H1-2, H1-3, H1-4, H1-5, H1-6, H2AC11, H2AC12, H2AC13, H2AC14, H2AC15, H2AC16, H2AC17, H2AC4, H2AC6, H2AC7, H2AC8, H2BC11, H2BC12, H2BC13, H2BC14, H2BC15, H2BC17, H2BC3, H2BC5, H2BC9, H3C1, H3C10, H3C11, H3C12, H3C2, H3C3, H3C4, H3C6, H3C7, H3C8, H4C1, H4C11, H4C12, H4C13, H4C2, H4C3, H4C4, H4C5, H4C6, H4C7, H4C8, H4C9, HABP4, HAGHL, HAPLN3, HDAC1, HDAC5, HEMK1, HERC1, HERPUD1, HEY2, HEYL, HFE, HHIP, HINT1, HIRIP3, HIVEP3, HMGA1, HMGA2, HMGCR, HMGN4, HNF1A, HNF4A, HNRNPH3, HORMAD1, HSD3B7, HSPA5, HSPB6, HYAL1, HYAL3, ID4, IGF1R, IGF2, IGF2BP2, IGF2BP3, IGFBP4, IGFLR1, IL27, IL3, ILF3, ILRUN, IMPDH2, INKA1, INO80E, INPP5B, INPP5E, INS, INS-IGF2, INSM2, INSR, INTS10, IP6K2, IQCF2, IRAK1BP1, IRF1, ISLR, ITCH, ITGB3, JAZF1, JMJD1C, JMJD4, JMJD7, JMJD7-PLA2G4B, KAT5, KAT8, KCNB2, KCNH2, KCNH6, KCNK7, KCNQ1, KCTD13, KCTD19, KDF1, KDM2A, KHDRBS1, KIF18A, KIF1A, KIF5A, KIF9, KLC2, KLF14, KLHL18, KLHL29, KMT2B, KMT5B, KPNA2, KPNA3, KPNB1, L3MBTL2, L3MBTL3, LAMB2, LARGE2, LARP4, LAT, LCAT, LCK, LCORL, LDLR, LGR4, LHFPL5, LILRA3, LILRA5, LILRB2, LIMA1, LIMD2, LIME1, LIN28B, LIN37, LIN7C, LIPC, LIPG, LMAN2, LOXL1, LPA, LPL, LRRC36, LRRC66, LRRFIP2, LTB4R, LTBP1, LTBP2, LTBP3, LYRM7, LZTS2, MACF1, MACROD1, MAEA, MAP1A, MAP1LC3A, MAP3K11, MAP3K3, MAPK14, MAPK3, MAPKAPK3, MAPKBP1, MARCHF2, MARCHF9, MBD6, MC4R, MCL1, MED20, MED24, MEI1, METRN, METTL1, METTL15, METTL21A, MFAP2, MFGE8, MFHAS1, MFSD2B, MGA, MIGA1, MLH1, MLLT10, MLLT11, MLST8, MLXIPL, MMP24, MMP9, MNAT1, MON1A, MPP2, MPP3, MROH8, MRPL11, MRPL43, MRPS21, MSI1, MSL1, MSRA, MSRB3, MST1R, MT1A, MT1B, MT1E, MT1F, MT1M, MT2A, MT3, MTARC1, MTHFD1, MTMR11, MUS81, MXD3, MYH7B, MYO1F, MYO5B, MYO9B, MYRF, NBEAL2, NCAPG, NCKIPSD, NCOA1, NCOA6, NCOA7, NCOR2, NDRG2, NDUFS8, NDUFV1, NECAB3, NECTIN2, NEXN, NF1, NFATC2IP, NFATC3, NFATC4, NFIC, NFS1, NICN1, NIPSNAP3B, NKAPL, NLRC5, NMB, NMUR1, NOA1, NOS3, NOSTRIN, NOTCH1, NPAS1, NPAS4, NPC1, NPEPPS, NPIPB6, NPIPB7, NPIPB8, NPIPB9, NPPC, NPR3, NR0B2, NR1D1, NR3C1, NRBF2, NRN1L, NSD1, NT5DC1, NTHL1, NUCKS1, NUCLEOLIN, NUDC, NUDT22, NUDT3, NUDT8, NUP93, NUPR1, NUTF2, NYNRIN, OCIAD1, OCIAD2, OMG, OR10C1, OR11A1, OR12D2, OR2B2, OR2B3, OR2B6, OR2J1, OR2J2, OR2J3, OR2W1, OR5V1, ORAI3, OS9, OTUD4, OTUD7B, OVOL1, P4HA2, PABPC4, PACS1, PACSIN1, PAFAH1B2, PAPPA, PARD6A, PARP10, PATJ, PBLD, PC, PCBD2, PCIF1, PCNX3, PCSK5, PCSK7, PDLIM4, PDZD7, PELI3, PEMT, PEX1, PEX16, PGBD1, PGP, PHF20, PHF21A, PHF23, PHIP, PIERCE2, PIGB, PIGU, PIGV, PIK3R1, PITX1, PKD1, PLA2G15, PLA2G1B, PLA2G4B, PLAG1, PLCB3, PLCD4, PLEC, PLEKHG4, PLG, PLTP, PMPCA, PNPLA1, POC5, POLG2, POLK, POLR2A, POLR2B, POM121L2, POMC, PPARD, PPIP5K1, PPP1CA, PPP1R14B, PPP1R3B, PPP4C, PRAG1, PRDX5, PRELID1, PRICKLE4, PRKAR2A, PRKG2, PROCR, PROSER3, PRPF3, PRSS16, PRSS36, PRSS53, PRSS8, PRUNE1, PSENEN, PSKH1, PSMB10, PSMC5, PSMD3, PTCH1, PTHLH, PTPN23, PTPRG, PTRHD1, PXMP4, QRICH1, QTRT1, R3HDML, RAB11B, RAB11FIP4, RAB1B, RAB24, RAB26, RAB29, RAB3IL1, RABEP2, RAD51B, RAD54L2, RAD9A, RAI1, RALGAPA1, RALY, RANBP10, RANGAP1, RAPGEF6, RAPGEFL1, RARA, RASA2, RBBP8, RBM12, RBM14, RBM14-RBM4, RBM39, RBM4, RBM48, RBM4B, RBM5, RBM6, RBMS3, RCE1, REEP3, REEP5, RELA, RELB, REST, REXO4, RFLNA, RHOD, RIN1, RIOK3, RIPK3, RIPOR1, RMC1, RNASEH2C, RNF10, RNF135, RNF212, RNF214, RNF25, RNPS1, ROMO1, RPL13, RPN2, RPRD2, RPS10, RPS10-NUDT3, RPS20, RSPO3, RTEL1, RTN4, RUFY2, SACK1C, SAE1, SAMD3, SART1, SAT2, SBK1, SCAND1, SCAND3, SCAP, SCARB1, SCGN, SCMH1, SCN4A, SCUBE3, SCYL1, SDHB, SDR16C5, SEC11A, SEC16A, SEC16B, SEMA3F, SEMA4G, SENP3, SERPINH1, SETD1A, SETD2, SETDB1, SEZ6L2, SF3A3, SF3B4, SFN, SFXN2, SGCB, SGF29, SH2B1, SH3GL3, SHBG, SIDT2, SIK3, SIPA1, SIRT4, SIX1, SIX6, SKIDA1, SLC10A4, SLC11A1, SLC12A3, SLC12A4, SLC12A5, SLC17A1, SLC17A2, SLC17A4, SLC22A4, SLC22A5, SLC25A16, SLC25A20, SLC25A37, SLC26A8, SLC29A2, SLC2A4, SLC2A4RG, SLC2A6, SLC35D2, SLC35D4, SLC38A6, SLC38A9, SLC39A8, SLC44A2, SLC5A11, SLC68A1, SLC7A6, SLC9A5, SLF2, SLFNL1, SLIT3, SMAD3, SMARCD1, SMARCD2, SMIM29, SMIM43, SMOX, SMURF2, SNAP47, SNAPC4, SNRPC, SNTA1, SNU13, SNX10, SNX13, SNX32, SOCS2, SOST, SP5, SPAG4, SPATA18, SPATC1, SPC25, SPDEF, SPG7, SPNS1, SPON2, SPTBN2, SPTBN5, SRP19, SRPK1, SRSF9, SSH3, STAU1, STING1, STIP1, STK25, STK36, STKLD1, STRA6, STRADA, STRC, STX1B, STX4, SUFU, SULT1A1, SULT1A2, SURF2, SURF4, SV2A, SYNE2, SYT12, TACO1, TAF11, TAGLN, TAOK2, TASOR, TBC1D10C, TBC1D21, TBKBP1, TBL2, TBX10, TBX2, TBX6, TCIRG1, TCP11, TCTA, TCTN2, TEAD1, TEAD3, TECTB, TEF, TEFM, TENT5B, TET1, TET2, TEX264, TGFB2, TH, THAP11, THRA, TLCD3B, TMED2, TMEM134, TMEM151A, TMEM160, TMEM175, TMEM176A, TMEM176B, TMEM219, TMEM253, TMEM258, TMIGD1, TMPRSS12, TMT1A, TNFRSF6B, TNFSF10, TNFSF12, TNFSF12-TNFSF13, TNFSF13, TNKS, TNRC6A, TOMM40, TOMM6, TOP2A, TOP6BL, TP53, TP53BP1, TP53INP2, TPPP3, TRA2A, TRAF7, TRAIP, TRANK1, TRAPPC3L, TRHR, TRIAP1, TRIM13, TRIM27, TRIM38, TRIM8, TRIP11, TRNP1, TRPC3, TRPC4AP, TRPS1, TRPT1, TSC2, TSEN15, TSFM, TSNAXIP1, TSPAN31, TSPYL4, TTC39B, TTLL4, TUBGCP4, TUFM, TULP1, TYRO3, U2AF1L4, UBA7, UBE2D2, UBE2G1, UBXN2A, ULK4, UNC119B, UNC93B1, UPF3A, UQCC1, USP19, USP3, USP36, USP37, USP4, USP49, UVSSA, VEGFA, VEGFB, VIL1, VKORC1, WDCP, WDR73, WIPF2, XRCC6, YPEL3, ZAR1, ZBTB32, ZBTB38, ZBTB46, ZC3H4, ZDHHC1, ZDHHC18, ZDHHC24, ZFAT, ZFYVE26, ZGPAT, ZKSCAN3, ZKSCAN4, ZKSCAN8, ZMIZ1, ZNF142, ZNF165, ZNF184, ZNF219, ZNF311, ZNF322, ZNF335, ZNF341, ZNF346, ZNF367, ZNF391, ZNF414, ZNF592, ZNF608, ZNF646, ZNF664, ZNF668, ZNF678, ZNF76, ZNFX1, ZNRD2, ZPR1, ZSCAN12, ZSCAN16, ZSCAN2, ZSCAN23, ZSCAN31, ZSCAN9, ZZEF1

Column: 41598_2023_36132_MOESM1_ESM.xlsx-2B_m_sex-scores_genes-ensg
Caption: and 836 male-dominant sdSNPs at a threshold of p < 5 × 10–8 (Table **S4**)  Supplementary Information 1
Genes (1020): AAK1, AAR2, ABCA1, ABCA8, ABCB9, ABCE1, ABHD15, ABRAXAS2, ABT1, ACAA2, ACAN, ACD, ACP2, ACSL6, ACSS2, ACTR1A, ADAM15, ADAM28, ADAMTS10, ADAMTS13, ADAMTS17, ADAMTS19, ADAMTS3, ADAMTSL3, ADAP2, ADCY4, ADGRG6, AGAP2, AGBL2, AGRP, AHCY, AHRR, AIP, AK5, AKR1C1, AKR1C2, ALDH1A2, ALDOA, ALPK3, AMT, AMZ1, ANAPC10, ANGPTL4, ANKDD1B, ANKRD13D, ANKRD31, ANKS1A, ANKS3, ANTKMT, AOC1, AOPEP, AP3B1, AP3D1, APEH, APOA1, APOA4, APOA5, APOB, APOBR, APOC1, APOC2, APOC3, APOC4, APOE, APOH, ARFGAP2, ARHGEF3, ARID1A, ARIH2, ARL14EP, ARL3, ARL6IP4, ARMC12, ASB16, ASIP, ASPHD1, ASTN1, ATAD2B, ATAD5, ATF1, ATP13A2, ATP1B2, ATP23, ATP2A1, ATP6V0A1, ATP6V0D1, ATXN1L, ATXN2L, ATXN3, ATXN7L3, AVIL, B3GNT4, B4GALNT3, BACE1, BANF1, BAZ1B, BBS1, BCAS3, BCDIN3D, BCKDHB, BCL3, BCL7A, BCL7B, BDNF, BFAR, BLMH, BLOC1S5, BLTP3A, BMP6, BMP8A, BOK, BPIFB1, BPTF, BRPF3, BSN, BTN1A1, BTN2A1, BTN2A2, BTN3A1, BTN3A2, BTN3A3, BUD13, BYSL, C11orf86, C14orf39, C16orf86, C16orf96, C17orf58, C17orf67, C1QTNF4, C1orf105, C20orf144, C20orf173, C3orf62, C9orf153, CABLES1, CABP4, CACFD1, CACNA2D2, CAMKV, CAPN1, CARMIL2, CARNS1, CATSPER1, CATSPER3, CBFA2T2, CBLC, CCDC127, CCDC152, CCDC47, CCDC66, CCDC71, CCDC78, CCDC85B, CCDC91, CCDC92, CCND2, CCND3, CCR10, CCS, CD19, CD300LG, CD68, CD79B, CDC14B, CDC20B, CDC42BPA, CDC42EP3, CDC42SE2, CDHR4, CDIP1, CDIPT, CDK2AP1, CDK2AP2, CDK4, CDK5RAP1, CDK6, CDKN2C, CELF1, CELSR3, CENPT, CENPW, CEP112, CEP120, CEP164, CEP250, CETP, CFAP97D1, CFL1, CHCHD7, CHMP7, CHRNB1, CHSY1, CHURC1-FNTB, CIAO3, CIDEB, CLIP1, CLN3, CLPS, CLPSL1, CLPTM1, CNBD2, CNIH2, CNTNAP1, COASY, COL7A1, COLGALT2, COMMD4, COQ8A, CORO7, CORO7-PAM16, COX6A1, CPD, CPLANE1, CPNE1, CPT1A, CRADD, CREB3, CREB5, CRIM1, CRLF3, CROCC, CSF2, CSGALNACT1, CSH1, CSH2, CSHL1, CST6, CSTPP1, CTDSP2, CTNNB1, CTPS1, CTRL, CTSW, CYP19A1, CYP27B1, CYTH1, DAG1, DCAF1, DCAF16, DCAF7, DCST1, DCST2, DCUN1D4, DDB2, DDX28, DDX42, DEF6, DGKE, DHRS1, DIABLO, DIP2B, DIS3L2, DLGAP4, DMRTA2, DNA2, DNAAF8, DNAH10, DNAJA3, DNAJB4, DNM3, DNMT3A, DOC2A, DOCK3, DOT1L, DPEP2, DPEP3, DPF2, DSCAML1, DSE, DSN1, DUS2, DUSP3, DYM, DYNLL1, DYNLRB1, DYSF, E2F1, EBPL, EDC4, EDEM2, EEF1AKMT2, EEF1AKMT3, EEF1E1, EFCAB5, EFEMP1, EFR3B, EHBP1L1, EIF2S2, EIF3C, EIF3CL, EIF4A1, EIF6, ENKD1, EPB41L1, ERGIC3, ERVW-1, ESR1, ESRP2, EVI2A, EVI2B, FADS1, FADS2, FAF1, FAIM2, FAM133B, FAM180B, FAM184B, FAM186A, FAM221B, FAM53A, FAM53B, FAM89B, FANCE, FARP2, FBLN5, FBXL16, FBXW11, FEN1, FER, FEZ2, FGF11, FGF18, FGFR4, FIBP, FILIP1, FIMP1, FKBP5, FNBP4, FNDC3B, FNIP1, FNTB, FOSL1, FOXO3, FRK, FRS3, FSHB, FTO, FTSJ3, FUBP1, FUBP3, FXR2, FZD9, G6PC3, GAL, GAL3ST3, GALNT2, GATAD1, GATC, GBA2, GCN1, GDF5, GDPD3, GFOD2, GFPT1, GGA3, GGT7, GH1, GH2, GHR, GHSR, GIPC2, GLIS2, GLYR1, GMDS, GNA12, GNAT1, GOLGA6D, GOLGA6L4, GOSR1, GPAM, GPR152, GPX5, GPX6, GPX8, GRB2, GRK2, GRM4, GSDMC, GSS, GSTP1, GZMA, H1-1, H1-2, H1-3, H1-4, H1-5, H1-6, H2AC11, H2AC13, H2AC6, H2AC7, H2BC11, H2BC12, H2BC13, H2BC15, H2BC4, H2BC5, H3C12, H3C4, H4C11, H4C3, H4C8, HABP4, HAGHL, HAPLN3, HAUS3, HDAC5, HDLBP, HERPUD1, HEYL, HFE, HHIP, HINT1, HINT2, HIRIP3, HMGA1, HMGA2, HMGN4, HNF4A, HNRNPH3, HNRNPM, HROB, HSD17B1, HTR1D, HYAL1, HYAL3, ID4, IDH2, IFRD2, IGF1R, IGF2, IGF2BP2, IGFBP4, IGHMBP2, IL27, IL3, ILRUN, IMP3, IMPDH2, INKA1, INO80E, INS, INS-IGF2, INTS10, IP6K1, IP6K2, IQCF2, ISCA1, IST1, ITCH, JAZF1, JMJD4, JMJD8, KANK3, KBTBD4, KCNH2, KCNK7, KCNQ1, KCTD13, KCTD19, KDF1, KDM1A, KDM2A, KLC2, KLHL29, KMT5A, KPNA2, KPNA3, L3MBTL3, LACTBL1, LAMB2, LAPTM4A, LARP4, LCAT, LCOR, LCORL, LDLR, LGR4, LHFPL5, LHPP, LHX3, LILRA5, LILRA6, LILRB2, LILRB3, LILRB5, LIMA1, LIMD2, LIN28B, LIN7C, LIPC, LIPG, LMAN2, LOXL2, LPAR1, LPL, LRP4, LRP5, LRRC14B, LRRC36, LRRC43, LRRC66, LSMEM2, LTB4R, LTB4R2, LTBP1, LUZP1, LYRM7, MACF1, MADD, MAN2C1, MAP1LC3A, MAP3K11, MAP3K3, MAPK14, MAPK3, MAPKAPK3, MARCHF2, MARCHF9, MATN3, MAX, MC4R, MCRIP2, MED20, MED28, METRN, METTL1, MFAP2, MFGE8, MFSD2B, MIF4GD, MIGA1, MINAR2, MLX, MLXIP, MLXIPL, MMP24, MPDU1, MPHOSPH9, MPP3, MPPED2, MRGPRD, MRGPRF, MROH8, MRPL11, MRPS7, MSI1, MSMP, MT1E, MT1F, MT1G, MT1H, MT1X, MTCH2, MTCL2, MTMR11, MTRFR, MVP, MXD3, MXD4, MYBPC3, MYH7B, MYL9, MYMK, MYO1F, MYO5B, MYO6, MYRF, NAA80, NAGLU, NCAPG, NCKIPSD, NCOA3, NCOA6, NCOR2, NDRG3, NDUFS3, NDUFV1, NECAB3, NECTIN2, NEGR1, NEIL1, NEXN, NF1, NFATC3, NFATC4, NFIC, NFS1, NFU1, NHERF2, NICN1, NINJ2, NIPBL, NKAPL, NLGN2, NLRC5, NMB, NOP9, NOS3, NPC1, NPIPB6, NPIPB7, NPIPB8, NPIPB9, NPPC, NPR2, NR1H3, NR3C1, NRN1L, NRXN3, NSD1, NT5DC1, NTHL1, NUCKS1, NUDC, NUDT3, NUP155, NUP160, NUP93, NUPR1, NUTF2, NYNRIN, OGFOD2, OMG, OR10C1, OR11A1, OR12D3, OR14J1, OR2B2, OR2B3, OR2B6, OR2J1, OR2J2, OR2J3, OR2W1, OR4A47, OR4B1, OR4C3, OR4C5, OR4S1, OR4X1, OR4X2, OR5V1, OS9, OTUD4, P4HA2, PABPC4, PACS1, PACSIN1, PACSIN3, PAFAH1B2, PAM16, PAPPA2, PARD6A, PARN, PBLD, PC, PCBD2, PCSK5, PCSK7, PDCD6, PDLIM4, PDXDC1, PELI3, PEX1, PFKFB4, PGBD1, PGC, PHF20, PIEZO1, PIGC, PIGU, PITPNM1, PITPNM2, PITX1, PKD1, PLA2G15, PLA2G1B, PLAG1, PLEKHG4, PLEKHG4B, PLEKHH3, PLEKHJ1, PM20D1, PNPLA1, POC5, POLN, POLR2A, POM121L2, POMC, PPARD, PPIF, PPL, PPP1CA, PPP4C, PPP6R3, PRAM1, PRELID1, PRKAR2A, PRKCA, PRKG2, PROCR, PRSS16, PSKH1, PSMB10, PSMC3, PSMC3IP, PSMC5, PTCH1, PTP4A2, PTPMT1, PTPN9, PTPRCAP, PTPRJ, PXMP4, PYY, QARS1, QRICH1, QSOX2, R3HCC1, R3HDML, RAB11B, RAB11FIP4, RAB1B, RAB24, RAB26, RAB29, RAB35, RAB5IF, RABEP2, RABGGTA, RAD54L2, RALY, RANBP10, RAPGEF6, RAPSN, RASA2, RBBP8, RBL1, RBM12, RBM14, RBM14-RBM4, RBM39, RBM4, RBM48, RBM4B, RBM5, RBM6, RCE1, RELB, RETREG3, RGP1, RHBDL1, RHOT2, RILPL2, RIOK3, RIPK3, RIPOR1, RMC1, RNF135, RNF214, ROGDI, ROMO1, RPL10A, RPN2, RPS10, RPS10-NUDT3, RPS20, RPS6KB2, RPS9, RRN3, RUFY2, RYBP, SACK1C, SAMHD1, SART1, SAT2, SBK2, SBK3, SBNO1, SCAND1, SCAND3, SCARB1, SCMH1, SCN4A, SCUBE3, SDHA, SDHB, SDR16C5, SEC11A, SELENOP, SEMA3F, SENP3, SENP6, SEPTIN12, SEPTIN2, SERPINA1, SEZ6L2, SF3A2, SF3B2, SF3B4, SFN, SFXN2, SGCB, SGF29, SH2B1, SH3GL3, SHBG, SHISA5, SIDT2, SIK3, SIN3A, SIRT4, SIX1, SIX6, SLA2, SLBP, SLC12A3, SLC12A4, SLC17A2, SLC22A4, SLC22A5, SLC25A19, SLC25A20, SLC26A8, SLC2A6, SLC35D2, SLC35D4, SLC35G6, SLC38A1, SLC38A2, SLC38A9, SLC39A13, SLC39A8, SLC41A1, SLC45A3, SLC4A1, SLC68A1, SLC6A4, SLC7A6, SLC9A5, SLFNL1, SLIT1, SLIT3, SMAD3, SMARCD2, SMIM22, SMIM23, SMIM24, SMIM29, SMOC2, SNAP47, SNRPC, SNTA1, SNUPN, SNX13, SNX32, SNX33, SOCS2, SOST, SOX15, SOX5, SPAG4, SPAG8, SPATA18, SPDEF, SPDYC, SPEM1, SPEM2, SPI1, SPOCD1, SPTBN2, SRPK1, SRSF9, SSC5D, SSH3, STK25, STRADA, STUB1, SUFU, SULF2, SULT1A1, SULT1A2, SV2A, SYN3, TACC3, TACO1, TAF11, TAF8, TAGLN, TAOK2, TASOR, TBC1D10C, TBC1D21, TBL2, TBX2, TBX6, TCP11, TCTA, TEAD3, TEFM, TENT5B, TET2, TEX264, TEX46, TGFB2, TGIF2-RAB5IF, TGM1, THAP11, TIGD3, TLCD3B, TLN1, TMEM102, TMEM129, TMEM134, TMEM151A, TMEM176A, TMEM176B, TMEM18, TMEM219, TMEM258, TMEM8B, TMIGD1, TMPRSS12, TMT1A, TMUB2, TNFSF10, TNFSF12, TNFSF12-TNFSF13, TNFSF13, TOMM40, TOMM6, TOP6BL, TP53, TP53I13, TP53INP2, TPPP3, TRAF7, TRAIP, TRIAP1, TRIM13, TRIM27, TRIM38, TRIM8, TRIP11, TRNP1, TRPC4AP, TRPS1, TSC2, TSEN15, TSFM, TSNAXIP1, TSPAN31, TTC32, TUBG1, TUBG2, TUFM, TULP1, TUT7, TXNDC5, UBA7, UBN1, UBXN2A, ULK4, UQCC1, USP19, USP33, USP36, USP4, USP49, VASN, VPS33A, VPS37B, WBP1L, WDCP, WDR24, WDR35, WDR70, WDR73, WDR90, YIF1A, YPEL3, ZBTB38, ZBTB4, ZBTB7B, ZCCHC24, ZDHHC1, ZDHHC18, ZDHHC24, ZFYVE28, ZKSCAN3, ZKSCAN4, ZKSCAN8, ZMIZ1, ZNF165, ZNF184, ZNF311, ZNF322, ZNF341, ZNF346, ZNF367, ZNF391, ZNF414, ZNF462, ZNF592, ZNF638, ZNF678, ZNF710, ZNF76, ZNF821, ZNRD2, ZPR1, ZSCAN12, ZSCAN16, ZSCAN2, ZSCAN23, ZSCAN31, ZSCAN9, ZZZ3
